Source: Rummagene, which extracts columns of genes from supplementary tables. Genes are given as human symbols even where the study used another organism, and not in the table's order.

Genes (9): CASP3, CASP8, IL4, MAPK1, MAPK8, MMP9, RELA, STAT1, TNF
Column: Table_2.docx-0-Target

Paper: PMC11127627
